Gene lists read by software from the paper's tables and supplementary files (Rummagene). Names were converted to human gene symbols, whatever the organism studied; row order is not kept.

Genes (25): STAT5B SLC7A11 GALNT3 TP73 MAP4K4 ITGB8 DLX6 CD274 ZEB1 SIRT3 ANXA11 YKT6 AKT1 GPR39 ELOA PTEN STAT3 ULBP3 RIPK4 DHX9 ACSL4 KMT2A MMP9 TP53 LDHA
Column: 13402_2025_Article_1086.nxml-Table_1-Targeted_Protein_Pathway

Paper: PMC12528201
